Paper: PMC3041816
Gene lists read by software from the paper's tables and supplementary files (Rummagene). Names were converted to human gene symbols, whatever the organism studied; row order is not kept.

Column: pone.0016880.s008.xls-Sheet1-Name
Caption: DAS genes. Forty-seven DAS genes were linked to these cell processes (Figure 4A & **Table S5**)  List of the 47 DAS genes and their cell processes. (XLS)  Click here for additional data file
Genes (47): POLQ, EZH2, EPB41L2, RABGAP1L, CACNA1C, TGFB1I1, EBF1, MAGI1, USP5, RREB1, ANKRD17, DBT, LCK, NECTIN3, NPHP1, POLK, APOBEC1, HDAC6, COL5A2, EP400, CEP55, PLPP1, ELAVL2, ACOX1, BCL11A, ELF1, CIT, ZBTB20, ECI2, PAM, ATP1A3, SERINC3, PTPRM, ABLIM1, CNKSR2, ASPH, SSU72, RUNX1T1, STX3, MANBA, ARHGEF4, IFT56, HIRA, TPM1, DPP6, TTC7A, TACC2
